Paper: PMC8898731
Source: Rummagene, which extracts columns of genes from supplementary tables. Genes are given as human symbols even where the study used another organism, and not in the table's order.

Column: CAS-113-904-s001.xlsx-differentially_expressed_genes-Unnamed_0
Caption: (Figure 4A). The tumors with HCK1T‐tre16EMR or HCK1T‐tre18EMR also displayed mainly SCC‐like morphology (Figure **S1**)  Data S1  Click here for additional data file
Genes (113): ABCF1, AFDN, AKR1C2, AKR1C3, ANTXR2, AP1S3, ATG4B, B2M, C6orf89, CAB39, CAMK2N1, CD2AP, CD74, CDC5L, CFLAR, CISD2, CKMT1A, CKMT1B, CNOT11, CXCL17, CXCL6, CYSTM1, DCPH1, DDR1, DEK, EIF4E2, EMP1, EREG, FAM114A1, FASTKD2, FRYL, GALNT3, GLCE, GLO1, GOPC, HBP1, HBS1L, HLA-B, IFI44, IFI44L, IFITM1, IFITM2, IFITM3, IGFBP4, ILRUN, ISG15, LEMD2, LPXN, MAEA, MAGEF1, MAP1LC3B, MAP3K4, MAP7, MAPK13, MAPK14, MARCHF7, MDFI, ME3, MMUT, MSMB, MX1, MYEOV, NFE2L2, NTM, OARD1, OAT, PALM2AKAP2, PARP14, PGRMC2, PHLDA1, PRDX5, PRMT2, PRSS23, PRXL2B, PSMB10, PSMB8, RAB3GAP1, RANBP9, REPS1, RERG, RGL2, RNF149, RPE, RPS10-NUDT3, SCAMP4, SCGB1A1, SELENON, SERPINF1, SGSM3, SH3BGRL, SH3KBP1, SHISA5, SLC35A1, SLC4A11, SP3, STARD10, STING1, TAF11, TFF3, TLE1, TMBIM1, TMEM132A, TRIP12, TSPAN3, TSPAN5, TST, UBA6, VEGFA, VPS52, WDFY1, WLS, WRNIP1, XBP1

Column: CAS-113-904-s001.xlsx-differentially_expressed_genes-Unnamed_6
Caption: (Figure 4A). The tumors with HCK1T‐tre16EMR or HCK1T‐tre18EMR also displayed mainly SCC‐like morphology (Figure **S1**)  Data S1  Click here for additional data file
Genes (247): ABI2, ACAP3, ADAM9, ADI1, AGRN, AHNAK, APLP2, ARHGEF1, ARL6IP5, ASAP2, ASNS, ATP6V0A1, ATP6V0B, AUTS2, B3GAT3, BHLHE40, C19orf33, C22orf39, CALM1, CAPN1, CAPNS1, CASP8, CAV1, CCP110, CD109, CD44, CD9, CDC42EP1, CDC42EP3, CDCA5, CDKN2B, CENPV, CEP15, CETN3, CHMP4B, CIB1, CKAP4, CLASP2, CLDN1, CLIP4, CMTM6, CNN2, COCH, COL7A1, COL8A1, COMT, COQ8A, CPE, CREG1, CRIP1, CSRP1, CTNNB1, CTSB, CTSF, CTSH, CYB5R1, CYTH1, DCAF16, DCP2, DCTN2, DCUN1D2, DPP9, DSG2, DSTN, DUSP6, ECSIT, EGFR, EIF1B, ELK3, EMP1, ENC1, EPHA2, ERGIC2, ERO1A, ETV4, FADS1, FEZ2, FKBP10, FLII, FLNA, FLNB, FURIN, FZD6, GALE, GALNT3, GBA2, GET1, GJB2, GJB3, GNG12, GPT2, GSN, HENMT1, HES1, HK2, HMGA2, HOXB2, HOXB6, IDS, IGF2BP2, IGFBP7, INA, ING4, ISG15, ISOC1, ITCH, ITGA3, ITGB6, KRT18, KRT19, KRT7, KRT80, LAMB3, LAMC1, LAMC2, LAMP2, LASP1, LDLR, LGALS3, LMNA, LSM14B, LTBP3, MACC1, MCFD2, MDFI, MEAF6, MED25, MEMO1, MEX3A, MMP14, MST1R, MT2A, MTAP, MTFR1L, MXRA7, MYL12B, NAA40, NAPA, NDFIP1, NDRG1, NEK2, NHSL3, NISCH, NOL10, NPC2, NSMCE4A, NSMF, NUP210, OAZ2, PARP1, PARP4, PARP6, PBX3, PDRG1, PICALM, PIEZO1, PIK3R3, PKP3, PLAUR, PLEC, PLEK2, PLK2, PLPP2, POLE4, PPFIBP1, PPP1CB, PPP1R15A, PRNP, PROM2, PRSS23, PRSS3, PSIP1, PSRC1, PTPRU, PXN, PYGL, RAD17, RALGDS, RHOC, RIOX2, RPL17-C18orf32, RRBP1, RTL6, RTN4, S100A10, S100A16, S100A2, SDC4, SDR39U1, SEC11C, SEMA4B, SERF1B, SERPINH1, SGCE, SH2D4A, SHC1, SIX1, SLC16A3, SLC25A29, SLC2A1, SLC44A2, SMAGP, SMDT1, SOX9, SPATS2L, SPPL2B, SQOR, STAP2, STAT1, STAT6, STEAP1, SYPL1, TAF7L, TAX1BP3, TCF12, TEX30, TGFBR2, THBS1, TIMELESS, TJP1, TMEM132A, TMEM181, TNFRSF10B, TNFRSF12A, TNFRSF1A, TRIM8, TSPAN14, TSPO, TUBB6, TWF1, UBB, UBE2H, UBE2T, VAMP2, VAMP3, VCL, VDAC3, VPS37B, WDR43, YAP1, ZCCHC10, ZDHHC17, ZDHHC7, ZFP36L1, ZFYVE21, ZNF217, ZNF706
